Gene lists read by software from the paper's tables and supplementary files (Rummagene). Names were converted to human gene symbols, whatever the organism studied; row order is not kept.

Genes (8): BIN1, BLOC1S3, CREBZF, DMPK, MS4A4E, MYBPC3, PTK2B, TOMM40
Column: v1.xml-Table_2-Gene_Symbol

Genes (9): BIN1, BLOC1S3, COG4, DMPK, MARK4, MS4A4E, MYBPC3, PTK2B, TOMM40
Column: v1.xml-Table_3-Gene

Paper: PMC13247992
